Paper: PMC7358705
Source: Rummagene, which extracts columns of genes from supplementary tables. Genes are given as human symbols even where the study used another organism, and not in the table's order.

Column: Table_2.xlsx-q_0_05_up-Unnamed_14
Caption: wild-type controls and a lower number of 61 transcripts that were upregulated (Figure 4A; **Supplementary Table S2**)  Click here for additional data file
Genes (37): PPBP KLK1 APOC3 SLC9A3 ANGPT2 HIF3A LMOD2 TREML4 GYPA MRGPRG F10 MYL2 MID1 TNNT1 ARRDC2 MYOZ2 SLN SLC4A1 ANKRD1 H2AC16 NTS MSS51 RBM46 SLC25A48 TNNI1 CTSE LILRA6 MYH6 FKBP5 MYH2 CLEC4E RBP7 MYH7 HDDC3 NR1I3 PADI2 EGLN3
